Paper: PMC5646756
Gene lists read by software from the paper's tables and supplementary files (Rummagene). Names were converted to human gene symbols, whatever the organism studied; row order is not kept.

Column: pone.0180664.s001.docx-0-Specificity
Caption: two multi-parameter flow cytometry assay panels optimized to interrogate innate cell maturation and function **S1**  24 hours RV-A16 stimulation flow panel.(DOCX)  Click here for additional data file
Genes (5): IL3RA, CD19, CD86, CD14, CD40
